Source: Rummagene, which extracts columns of genes from supplementary tables. Genes are given as human symbols even where the study used another organism, and not in the table's order.

Genes (18): GALM, OAS3, FAN1, CLEC11A, WDR36, NUDT2, SMNDC1, SERPINA4, CUTA, SDCBP2, PEX14, SERPINA3, CD2BP2, ZPR1, PI4KA, PURB, POSTN, KRT2
Column: crc-25-0229_list_of_apgi_researchers_suppapgi-1.docx-3-Protein; crc-25-0229_supplementary_table_4_suppst4.docx-0-Protein

Genes (391): MCEE, CDHR5, PHGDH, TRIO, SERPINH1, NOTCH2, S100A6, CTSK, LMO7, ACTA1, APOC2, TNC, KRT6A, KRT7, TRAM1, HTRA1, HPR, ENTPD5, TGFBI, AMY2B, NRCAM, CELA2B, KRT85, SLC4A1, CAPNS1, AMY2A, GAPDH, TTN, CELA3B, COBLL1, HBG1, CNN1, TRPM4, SRPK1, APOM, S100A16, FBLN1, NOMO1, ABAT, MYH14, OLFM4, SH3BGRL3, PRSS2, TERF2, P4HA2, HMGA1, CRBN, S100A10, TSPAN8, CTSB, ERO1A, PDLIM4, HBG2, MAN1A2, ABCA12, TAGLN2, CEL, COL6A6, AQP1, ALDH1L2, S100A4, EIF4EBP1, ANXA2, ACP6, ACTN1, NTMT1, TBC1D10A, LGALS3BP, TPM4, AOX1, ANKS1A, SPTB, DRC11, ALDH6A1, CELA3A, CPA2, PLEC, TMEM97, ORM1, SYTL1, NEO1, GPD1, DAPK1, GOLGA7, TOGARAM1, OMA1, FHL3, LDHA, ABCB10, PRELP, EIF2B5, ENO3, BEND3, CD36, OXSM, PKM, RNASET2, CTRC, ARPC4, CAP1, CPA1, SUPT6H, KMT2A, LIPE, MRM3, CCDC126, ISG15, DAP, PNLIPRP2, PSAT1, FAM3B, PPIF, TGFB2, RBP7, ITGB3, GIPC2, CFTR, TMEM214, LGALS3, ABCB6, RNASEH2A, PRSS3, CRNN, ACTBL2, H2AX, CLIC1, LDHAL6B, BCR, ANXA1, KCTD14, NIBAN1, ERO1B, NUDT9, FAM174B, TMEM184C, PRR14L, OCIAD2, ANXA3, PDIA2, CAPG, GGT1, VAT1L, LGALS1, SLC16A3, CPA5, ERP27, FLNB, ADAMTS1, GATM, TUBB4B, FABP4, FUNDC2, S100P, CRELD2, PDLIM3, ASB9, TMEM165, GSN, MTHFS, OSBPL3, PLIN4, SNTB1, BPGM, KIF21B, SORBS2, GNMT, HDDC3, CXCL5, BCAT2, TCEA3, H4C1, PLOD2, MVP, IGFBP2, ALDOA, SLC4A4, CTSE, ACADSB, CPB1, CROCC, IFI30, VCAN, ACADL, AEBP1, SPPL2A, SLC39A14, CA1, SRPRB, XIRP2, COL12A1, MYO5B, MAL2, TUBB, FAM135A, HOGA1, AMT, CIT, KLK1, BAZ1A, CEACAM1, ECHDC3, TGM2, SARDH, KATNAL2, SYCN, AHSP, RRM1, PIGR, LPCAT4, ARL6IP6, RPS27L, WDR1, FBXO44, CTHRC1, LUM, MAP2, VPS11, ALG5, GAMT, HTRA3, THBS2, PTGES, CAVIN2, CTSD, CELA2A, COL11A1, AAAS, FLNA, ANO1, GPHN, EPHX2, ASPN, EGLN1, TAGLN, HBD, TBC1D24, ANXA10, TIMM23, GCAT, TPST2, OFD1, FHL2, NUCB2, ANK1, HBE1, LGALS2, IVNS1ABP, UGT2A3, FLT1, FLYWCH2, ADAM9, CENPE, RGN, ITGA2, ADH1B, KRT19, LTBP1, HMGN5, TUBA4B, CTH, PDLIM7, TPM1, KRT17, CLPS, ACTR3, DPYSL3, PABPC3, REG3G, TOM1L1, THBS1, HID1, SERPINF1, POU2F1, SPTA1, PNLIP, SNCA, DHRS9, NDUFC2, BPIFB1, AGA, CEACAM6, PPBP, KRT72, MX1, MINDY1, H1-5, KRT35, NQO1, INHBA, PBLD, MAT1A, FBN1, TYMP, AIM2, SDC1, GSTA2, CNOT3, ITLN1, CLEC11A, COCH, COMP, EPB41, CALD1, S100A11, ETHE1, NOD1, SEC11C, DSG3, MATN1, CTRL, EPB42, IFT20, COX8A, FKBP10, LAMB3, PRSS1, CYB5A, AATF, EMILIN1, AGR3, PFN1, MXRA5, EML3, ACAT1, SLC43A1, LGALS4, DMTN, DNAJB4, PALM3, BGN, P4HA1, MCCC1, POLE, PLOD1, CFL1, CCDC169, CSTB, MYL6, SMARCD2, COQ9, PNLIPRP1, CHRD, SPRR3, CXCL14, IGSF1, ZYX, CKM, IMPA2, SERPINI2, MRPS11, MYOF, NPR3, PALLD, ANAPC7, GP2, CRAT, TFR2, AGR2, CA3, TMEM63A, FMOD, CNN2, POSTN, ALDH1A1, SERPINB5, SPINK1, RANBP6, PLAU, FSCN1, S100B, LAMC2, FN1, ISLR, WDPCP, DSG1, KRT16, REG1A, TIMP1, YWHAZ, ASNS, EPHX1, ARSL, PFKP, HSF1, TRIM2, SFN, PLA2G4D, SULT1C2, REG1B, FKBP11, BCAM
Column: crc-25-0229_supplementary_data_1_suppsd1.xlsx-Tumour_vs_normal-delabel

Genes (39): CTSE, NUDT12, CLCA4, VSIG1, KRT5, FABP1, ZNF699, THBS1, PPY, GNPAT, RBMS1, AKR1B10, HGFAC, THBS2, ANXA8, ERAL1, AKR1B15, CTRL, FN1, S100A2, ZCCHC8, AK5, MS4A1, AMT, DMKN, TDRKH, KRT6A, GCAT, CFHR1, KRT75, GSTA2, SLC2A1, BPIFA1, HOGA1, KRT13, COL12A1, MATN1, MORC3, ANXA8L1
Column: crc-25-0229_supplementary_data_1_suppsd1.xlsx-Tumour_location_headvsother-delabel

Genes (59): LOXL3, CPA5, GPATCH1, KRT17, CLDN18, TNC, INA, GSTM1, KRT6A, NRCAM, GPT2, ALOX15, LECT2, PLAU, KRT24, PCP4, TMEM40, FN1, VSIG4, KRT16, COL17A1, A2ML1, MB, KRT35, RTL1, CRCP, GPX2, KRT13, ARSL, BHLHA15, NEFM, LGALS4, TCL1A, KRT75, DMKN, PLXNB1, SYCN, CPE, KLK1, CKM, IVL, OTC, GFPT2, P4HA2, SOD3, ZG16, ANXA8, AFP, S100A8, SPINK1, KRT72, KHK, GCG, S100A9, PADI3, UNC5B, ST6GAL1, GPRIN3, S100A2
Column: crc-25-0229_supplementary_data_1_suppsd1.xlsx-Grade-Differentiation-delabel

Genes (111): KATNAL2, PALLD, TYMP, WDR1, CROCC, KRT6A, HSF1, NPR3, ANO1, PDLIM4, GAPDH, KRT85, ISG15, ANAPC7, TRPM4, LPCAT4, ACTBL2, SPPL2A, ACP6, TUBB4B, AGR2, ANXA3, SERPINB5, ENO3, TUBB, CNN1, S100A16, RNASET2, SDC1, ACTA1, ZYX, CKM, CNN2, OFD1, MYL6, OLFM4, FLNB, ARPC4, CEACAM1, TAGLN2, CEACAM6, NEO1, LMO7, ACTN1, CLEC11A, CAPNS1, CALD1, KRT72, IGSF1, AGR3, AIM2, TBC1D10A, PIGR, ETHE1, ANKS1A, ACTR3, HMGA1, NTMT1, GOLGA7, OCIAD2, FLNA, TSPAN8, ABCB6, CXCL14, BAZ1A, ENTPD5, OSBPL3, MYH14, CAPG, PFKP, SFN, CENPE, TRIO, CFL1, LDHAL6B, MYOF, TIMM23, NQO1, S100A11, SLC16A3, DPYSL3, HTRA3, KRT7, TMEM63A, PDLIM7, CTSE, GSN, KRT17, TUBA4B, PDLIM3, RRM1, MAL2, CAP1, VPS11, SH3BGRL3, H1-5, ERO1A, TPM4, FHL3, ARL6IP6, SULT1C2, LDHA, YWHAZ, MVP, CLIC1, S100P, FHL2, ALDOA, MX1, KRT19, UGT2A3
Column: crc-25-0229_supplementary_data_1_suppsd1.xlsx-Tumor_specific_exclude_desmopl-delabel; crc-25-0229_supplementary_data_1_suppsd1.xlsx-Tumor_specific_exclude_desmopl-Gene

Genes (81): LRRC32, KRT7, AASS, KRT85, SDCBP2, UQCRH, MAT1A, MRPS2, CAMP, PKIG, CEACAM1, UGT2A3, DES, ENPP1, DHODH, MRPL21, ELANE, CEACAM6, TRPA1, GLMP, MATN1, CRIPT, SH3PXD2A, CPA5, IL1RAP, AKT2, CMA1, TTN, KRT19, PRRX1, DHRS9, SYNM, MMP7, GDAP2, REG3A, PRPH, CAPN9, SQLE, PCP4, DMKN, KRT8, FGL1, LRP8, DTNA, KRT18, CD209, ARSL, OGFOD3, CCDC12, XRCC4, SFT2D3, COL6A6, MRGPRF, PLIN2, TOMM7, S100P, MZT1, PNLIPRP1, SLC20A2, HOGA1, CUZD1, S100A12, SULT2B1, RGS22, CPA3, OTULIN, PPP1R10, BAZ1A, GPRC5A, BHLHA15, GPT2, MUC1, TXNDC9, SREK1, KRT6B, KLK1, PHAF1, AMY2B, ATXN7L3B, LYVE1, S100B
Column: crc-25-0229_supplementary_data_1_suppsd1.xlsx-Overall_survival-delabel

Genes (61): MRGPRF, AFP, ATXN7L3B, CHRD, ITLN1, CEACAM7, GLMP, CD209, LAMC3, S100P, MAMDC2, KRT7, LRP8, BAZ1A, SDCBP2, SREK1, GPR88, ALOX15, DMKN, RBP7, REG1B, CPA3, SYNM, DES, FHL1, DTNA, HSPB6, GSTM1, CMA1, MBLAC2, GRB10, HSPB7, UGT2B4, MELTF, ANXA10, WIZ, BHLHA15, DHRS9, KRT18, NOMO1, CKMT2, ARSL, KIFBP, KRT8, XIRP2, VSIG2, LRATD2, KRT19, GATAD2A, PKIG, FABP4, ERAL1, CKM, NARS2, SYNPO2L, PLIN1, PCP4, CEACAM6, CPA5, ARHGAP31, COL6A6
Column: crc-25-0229_supplementary_data_1_suppsd1.xlsx-Recurrence-delabel

Genes (110): POLE, COL14A1, CPA3, HSPA12A, SLC4A1, CMA1, KIF1A, TAGLN3, CA1, CELA2A, CRYAB, IFT20, CDHR5, APOB, PAIP2B, CPB1, FABP4, TFR2, KRT18, TMEM119, PLEKHA7, ARHGAP27, FGG, GUF1, TMEM41B, LAMB2, OGN, KRT35, ANK2, ELN, HSPB6, CACNA2D2, DHRS9, ADH1B, NRCAM, CD36, PAM, CHGA, SOD3, TMEM40, C1RL, S100B, SPON1, KRT19, DES, THAP1, GCG, PNLIPRP2, GZMK, PLIN2, APCS, AFP, SCGN, PCSK1N, SYNPO2L, FLT1, PCF11, HBA1, CADPS, PLIN1, JUP, APOC3, CEACAM1, CDA, MB, ANXA3, CHI3L1, SULT2B1, PROCR, LPA, DMRT2, MTUS1, CEACAM6, HBB, CXCL5, GPD1, OLFML1, S100P, ERO1A, DSG2, KLHDC7B, CPE, AGR2, PADI1, ALOX15, ZFPM2, ANAPC7, KRT8, PDE4D, CELA3B, TOGARAM1, FHL1, DMKN, TCEA3, HBD, GNG2, CHRD, SCG5, F13A1, AOC3, LRP8, CD38, PRKCI, FGA, PTPRN, MAN1C1, VNN2, BCR, APOC2, KRT7
Column: crc-25-0229_supplementary_data_1_suppsd1.xlsx-Cluster1_vs_all-delabel

Genes (170): HBG1, CCDC80, AKR7A3, CILP, SLC2A1, SPINK1, CPA1, GIMAP5, OAF, HMGCS2, POSTN, EDIL3, CLPS, SERPINF1, FBXO44, COA4, EPHX2, RBM26, C1QTNF5, CHGA, GATM, COX8A, CDC40, THBS1, OLFML2B, ISLR, MMP19, A2ML1, SLC25A22, FBN1, TRAM1, COL11A2, CRP, FMOD, PDIA2, EFEMP1, COL12A1, PDCD4, FABP4, SCGN, C8G, MZB1, MXRA5, CDK12, KIF21B, IGF2BP1, BGN, LOX, MRPS2, MROH1, CCDC91, SRPX2, CLEC11A, EIF2D, CPB1, ASPN, RBM22, LOXL3, PIH1D1, LTBP1, ABAT, PLIN1, GGT1, GREM1, KRT6B, ANGPTL4, HLA-DRB1, AAAS, FKBP11, OMA1, KLK1, CMA1, HOOK1, VPS11, MAP2K6, GCG, MFAP4, FBLN1, CPA5, CTHRC1, KIFBP, RICTOR, B4GALT5, CD36, MATN1, C4orf54, HTRA1, LAMB3, TOP2A, TAGLN3, PCSK1, PNLIP, COMP, SFT2D3, ZNRF2, SMARCD2, MFGE8, INTS3, GP2, POLDIP2, PLXNB1, MRPS18A, RFC1, SEC11C, COL24A1, CEL, GSTA2, RASAL3, ERP27, MMP28, TMX2, PRELP, INHBA, AFP, PCBD2, CPE, FN1, KRT75, SYCN, FYB1, TGFBI, HLA-DRB5, ANGPTL2, PCSK2, LLPH, FBLN2, APCS, COL11A1, CPB2, CLDN18, COQ7, BRCA2, PRSS2, COL8A1, CDH13, CEPT1, APOBEC2, AMY2A, GPX3, GAST, THBS2, WDR48, MAMDC2, PPP1R10, CCDC12, VPS50, WDR36, VTN, CFTR, LECT2, ANK2, TNC, ERO1B, HTRA3, SCG3, AGFG2, CD38, VCAN, CEACAM6, CHDH, AMT, AEBP1, PLIN2, EFEMP2, CTRB2, PI16, GDAP1, ECM1, LOXL2, HAX1
Column: crc-25-0229_supplementary_data_1_suppsd1.xlsx-Cluster2_vs_all-delabel

Genes (156): GAMT, PROM1, THBS1, LGALS7, XIRP2, AK5, RGN, DSC3, PAIP2B, PLA2G4D, HBZ, ACAT1, KRT35, TPST2, CELA2B, CPA1, PCF11, KRT73, PRR14L, EPHX2, CRAT, TOGARAM1, FMOD, SLC43A1, C1QB, FBLN2, TIMM23, ARSL, KMT2A, CTHRC1, MCEE, GPT2, CPE, GSTA2, LGALS2, MCCC1, RNASEH2A, SPINK1, INA, HMGCS2, HDAC7, DRC11, PDCD4, UGT2B4, PRSS1, KIF21B, TSLIG2, TCEA3, DMRT2, SEC11C, SYPL1, PHGDH, MYL4, CTRC, CHGB, PNLIPRP2, KLK1, AMY2A, CKMT2, REG1A, IMPA2, ERP27, ACADL, FCGR3B, ELAPOR1, SCLY, FGB, SLC2A1, CELA3A, GATM, CILP, SERPINI2, KPNA7, SFRP1, CHGA, MYO5B, COCH, CLPS, PBLD, EIF4EBP1, ZFP69B, CYRIA, FGG, EIF2D, CTRL, C4BPA, LRATD2, ECI2, PLXNB1, FBXO44, PIK3C3, FAHD2A, FKBP11, DPEP1, ABAT, ASRGL1, AEBP1, CHDH, SERPINB10, THBS2, RRBP1, PNLIPRP1, GRB10, MOSPD2, NUCB2, LTF, MAT1A, LRRC59, CALML5, TRAM1, CACNA2D2, PDIA2, SYCN, GIP, MPO, CPA5, MATN1, PROCR, SARDH, DAPK1, AMY2B, OBSL1, S100A8, GPLD1, CEL, APCS, ALDH1L2, PRSS2, ZG16, CELA2A, RTL1, GP2, IGF2BP1, CELA3B, COL11A1, TMEM97, CPB1, MFAP4, AGFG2, PSAT1, HOGA1, PNLIP, CKB, NOD1, NRCAM, TMSB10, PKIG, ACSS1, FN1, FAM174B, CIT, RGS22, GYS2, HSPB7, HOOK1, COL12A1
Column: crc-25-0229_supplementary_data_1_suppsd1.xlsx-Cluster3_vs_all-delabel

Genes (182): COL5A3, KRT19, GPR150, CA5B, LY6D, AGR2, SERPINA5, CPE, RNASEH2A, CKM, CADPS, PRTN3, CRNN, TMOD1, CDHR5, PTPRN, PLAC9, CTSE, C7, ASPN, COL21A1, SLC16A7, FGR, PDIA2, NRCAM, SERPINI2, ANXA10, SYCN, CELA3A, C4orf54, COL8A1, MUC1, CA3, ITGA2B, PSCA, PCSK1N, CAMP, ANK1, NOD1, CDA, NGFR, PCDH10, PLEKHG1, PDE4D, FHL1, RTN1, PRSS1, ANXA3, LIPE, MAL2, LCN2, COL8A2, FLT1, COL16A1, CKB, KLHDC7B, ZFPM2, GYPC, PALM, IFIH1, KIF16B, LOXL2, PRSS3, KRT75, SERPINB5, PRKCI, TTN, NQO1, PRKCB, PCSK1, LAMA5, SPON1, PNLIPRP2, RPTOR, AAAS, MS4A1, RAB3C, SGCB, KPNA7, HSPB7, CAPS, AZU1, KHK, SCGN, AQP1, FABP4, SCG5, FBLN5, SPAG5, F13A1, DMKN, ERO1A, OLFM4, S100A8, CUZD1, GPX3, KLK1, LOXL3, CARTPT, PNLIPRP1, MARCO, FRZB, DCN, MPO, ABI3BP, JUN, PNLIP, VSIG1, JUP, COL6A2, S100P, AOC3, DES, CHPF2, DCC, CEL, COL14A1, S100B, CHGB, SOD3, SLC4A1, ABCA12, COL15A1, ELN, ELAPOR1, KREMEN2, ERP27, MFAP4, SRPX, S100A9, ZFP69B, TNXB, AK5, THBS4, SIM1, LDB3, RGN, EPB42, LAMB2, CLDN18, TMEM41B, RTL1, ABHD5, KRT8, GPD1, APOF, CAPNS2, HBG1, SFN, LTF, GNAO1, MGP, ADH1B, KRT7, APCS, HSPB6, KLC3, SUPT6H, PKLR, PLA2G4D, AMBP, SFRP4, CHGA, CTRL, XIRP2, SST, OGN, PRPH, CPA1, PTGDS, OLFML1, TMEM119, MRGPRF, SCO2, TOGARAM1, PODN, BEND3, DPT, PRELP, KBTBD6, EYA2, THADA
Column: crc-25-0229_supplementary_data_1_suppsd1.xlsx-Cluster4_vs_all-delabel

Genes (150): THBS1, ABAT, OLFM4, RNASEH2A, NEGR1, LPA, KLHDC7B, LIPE, MS4A1, EPHX2, COL11A1, CMA1, CLPS, THADA, ANGPTL4, LAMB3, ERP27, RAB3C, WDR91, MUC1, KIF21B, ELAPOR1, LCN2, FAM174B, GCG, COL12A1, S100A8, XIRP2, LAMB2, TMEM119, PRTN3, TOGARAM1, CHI3L1, PLAC9, LY6D, RTN1, RGN, FBXO44, OGN, CEACAM1, CTRC, CADPS, ARSL, SPINK1, FN1, FGR, MTUS1, THBS2, CPA3, SCGN, ADH1B, SEC11C, AMY2B, DHRS9, KPNA7, PI16, TMEM97, MPO, HTRA1, MATN1, KLK1, CPB1, PNLIPRP2, EYA2, TMT1A, ANK2, CEACAM6, DAPK1, CELA3B, PAM, S100P, PRSS1, CHGB, PTPRN, MB, CPA1, GUF1, GNG2, AFP, CARTPT, ERO1A, ANXA3, AK5, PLA2G4D, PDIA2, ANAPC7, CPE, TMOD1, PCSK1, SCG3, INHBA, CTRL, AEBP1, CELA3A, TRAM1, PNLIP, CELA2B, PCSK1N, CPA5, RTL1, PCSK2, KRT19, CA3, ERO1B, PRSS2, ZFP69B, FHL1, DMKN, CHGA, GATM, KLC3, PRPH, AGFG2, DES, NGFR, AZU1, GIP, AMY2A, ELANE, S100B, PRKCI, FABP4, PFKP, GP2, CKB, BCAM, SOD3, CUZD1, SYCN, LGALS2, GPRIN3, CEL, ZG16, IFIH1, LTF, GSTA2, HSPB6, SCG5, ELN, VNN2, GPD1, TAGLN3, HTRA3, CD36, SERPINI2, GRB10, CELA2A, PLIN1, SST, SLC2A1
Column: crc-25-0229_supplementary_data_1_suppsd1.xlsx-Cluster_1and3_vs_2and4-delabel

Genes (300): VCAM1, ITGB2, MMP8, NECTIN1, CAPS, CALB1, ITSN1, DCAF1, SPP1, RAB3C, SYNE3, CRAT, COG3, TOM1L1, ANGPTL2, ANPEP, PALM, PLXNB1, RNASE3, RAC2, AZU1, POSTN, RTN1, MTARC2, HK3, CEACAM1, C1orf198, KRT6B, SPON1, GYG1, S100A12, CHST14, GMFG, C4BPB, IGFBP4, GPT2, ANO4, ELANE, PRXL2A, MX2, FN3K, MOCS2, FPR1, LOXL3, SLC12A9, MYO1F, SFRP4, ICAM3, MNDA, HAX1, FMNL1, FCGR3A, GASK1B, NOTCH3, MXRA5, MOB3A, FAM177A1, C1QC, CA4, ADISSP, INHBA, ABLIM1, IMPDH1, VNN2, PGLYRP1, CTSG, RGS22, IFIT2, DHCR24, SOD2, ORM2, APOM, CISD3, CASP4, MRPS15, PLEK, PRPH, G6PD, PRTN3, PTPRC, PRRC2A, LRG1, VTN, CPB2, ANXA10, ALDH1A1, CRP, RAB27A, MRPL24, DYSF, SKAP2, VAV1, BYSL, ARHGAP45, MGAT1, CHI3L1, IL1RAP, SELENOS, PRSS23, CD14, PIKFYVE, F9, MAOB, CFD, NKIRAS2, LXN, CEACAM8, C4BPA, CDK1, BPI, KYNU, FN1, PROS1, CYBA, SELENBP1, RETN, GC, ECM1, GNPDA2, DCAKD, PON3, CCDC169, OXSM, NUBPL, MAP2K4, ANXA3, ANGPTL4, PALD1, ORM1, RECQL5, NEGR1, CNIH4, UNC13D, DSG3, STK10, WFS1, EVI2B, NCAM1, OAF, IRF2BP1, TIMP2, COL12A1, VSIG4, CSTA, APMAP, MMP12, NCF2, ARB2A, CRNKL1, PLTP, DCLK1, SMUG1, NRCAM, CENPV, SMYD5, TGFBI, FGA, STOML3, ITGA5, GCA, TCN1, PLOD2, KIF3A, VAMP2, PATL1, MYH14, YIPF3, DNAJB4, COG6, EGFR, IL4I1, CLU, COL14A1, PSTPIP2, NCBP1, STK4, MBL2, CEBPB, KRT16, NPM3, AKAP12, RABL3, BST1, MME, VPS11, IFIT1, GYS2, SIL1, NDRG1, OCIAD2, HTRA1, SERPINA3, CA9, FABP2, GPA33, S100A8, FGR, ST6GAL1, PTX3, TOMM5, DSC2, CAMP, HLA-B, S100A9, DRC11, HTRA3, F2, FBLN5, C4orf54, CHRD, PXDN, KRT6A, THBS1, HID1, PLOD1, SPON2, SMNDC1, FARP1, RPL26, GRK6, ZC3H14, CORO1A, GPHN, RASSF2, FUCA1, LGALS4, NCF4, ACSF3, TNXB, ADD3, RPRD1A, ADIRF, MPO, FERMT3, MICU2, F10, KCNAB2, PYGL, APOE, IWS1, HABP2, FETUB, CNTRL, TNFSF13, ALOX5AP, CA5B, GNMT, THBS2, LTF, SI, PLG, PTGIS, PLVAP, GYS1, TPST2, PKP1, SHBG, VNN1, FGG, S100A2, FLYWCH2, STK26, CARM1, ABI3BP, LECT2, CDK3, MMP9, CP, CTSE, FGB, MDC1, NAMPT, IGFALS, KRT5, KRT73, TUBB8, LCN2, ITGAM, SCO2, ARHGAP9, UACA, ARRB2, MYO1G, STOM, RHPN2, ALOX5, PLIN2, ARG1, EIF1AY, CYBB, PADI4, C5AR1, TNFRSF6B, DMTN, INPP4B, DDAH1, MOXD1, POMP, COBLL1, C9
Column: crc-25-0229_supplementary_data_1_suppsd1.xlsx-HRD-delabel

Genes (69): UGT2A3, SEC11C, LY6D, KRT19, AASS, PNLIPRP1, ACADL, NECTIN1, HLA-DRB5, MUC5B, CEACAM7, GNE, NEFM, FN1, PRKCI, TOP2A, CD38, GYPC, COL28A1, BPIFA1, GJA1, SPDEF, MB, CLEC11A, RHPN2, SULT1C2, CLDN3, PLIN1, VSIG4, SLC20A2, AFP, SI, MANBA, CD5, GRB10, RAB3C, SPINK4, EPHB4, SFRP1, TMEM97, POSTN, ARSL, RPP30, COX7A1, CAPN9, SFRP4, FGL1, TUBB2B, INA, CRBN, RBP7, VCAN, MPZ, PREX1, CORO2B, ITLN1, AGMAT, ACACB, GALNT6, CASP10, SLC39A10, SNX33, MAN1C1, BHLHA15, GPRC5B, GPT2, RGS22, GNG7, CHRD
Column: crc-25-0229_supplementary_data_1_suppsd1.xlsx-KRAS_mut_vs_WT-delabel

Genes (447): NID2, ITGB6, PLCG2, NDRG1, GALNT1, MAPK9, CISD2, CFHR5, MELTF, FOLR2, SELPLG, SQOR, ALDH6A1, OSGEP, PCDH1, TTLL12, ANKFY1, NDUFAF3, ANKRD44, CD9, YLPM1, AGRN, CDCP1, PPM1A, IVNS1ABP, PARP4, AP2S1, CARHSP1, ENO3, HTRA3, PRKAB1, RPA3, PEX19, STK38L, ARGLU1, GNPDA1, PSME3, PDS5B, PRNP, APOBR, SETD3, CD34, CPB2, GMDS, TPI1, DCP1A, HIP1, IK, APOL4, MACROH2A2, AMACR, XPNPEP3, IRAG1, TJP3, CALD1, ADGRE5, PHLDB1, LDHB, NXN, FTH1, JUP, WDPCP, ARMC10, SLC2A1, EPB41L2, GLB1, AAMDC, LAMB3, CD58, PTPRE, ACOX1, KYNU, ACP2, EHD4, COLGALT1, ECM1, NUDT3, SCPEP1, MEAK7, TMSB10, PSMF1, CBX1, TP53I11, ATP5PF, HEXA, ATP1B1, CGN, HDGFL2, FHL1, FERMT1, UBXN4, CHORDC1, CD44, ADO, LRP1, BAIAP2L1, UACA, GIT1, ADAM17, LOXL4, EHD1, TOMM40, ANGPTL4, HNRNPR, HIP1R, FN1, LSG1, SLC44A1, SRSF7, RBBP4, AKR1B1, ITGA6, BLMH, ADD3, APEX1, IL18R1, M6PR, BCKDHB, TNFRSF6B, OAT, HECTD3, MYADM, MMP12, CYC1, WASL, TTYH3, DHRS3, TESC, GSTM3, EIF2B1, EHD3, F3, ITGAV, NCEH1, ARRB1, BCAT2, PTPRF, NFATC2, VPS50, MVP, PFKP, ACAA1, LPCAT1, CD2BP2, RAB21, SEC23A, SLC12A9, ADRM1, PRKCB, PLP2, NPTN, INTS3, UBE2V1, CPQ, PLCD1, LHPP, DDX56, DDAH2, KANK2, FAM184A, CA4, COPS7A, SGSH, MPZL1, TEX2, EXOC3, THUMPD1, TOP2A, HMGA2, TAOK3, PON2, TMTC3, DCXR, TKFC, S100A16, TRIP12, TIMP3, SYNJ2BP, NUBP1, CD47, LAMA4, GALNT2, GC, PDE12, NCBP2, MTCL2, PEBP1, PEPD, UGDH, TMBIM1, TBC1D15, ACOT7, VTN, P4HA1, SPP1, HLA-DQA1, SET, RNASE6, CHTOP, OAS2, HAAO, NEK9, PC, ZC3H4, RPL36A, CTSS, SRSF1, OXA1L, SH3KBP1, PLAU, NEXN, THTPA, SERPINC1, CHDH, UBE2H, NAMPT, HES4, FKBP15, H2AC21, PHB1, HPGD, AKAP12, PLOD3, TACSTD2, TRA2B, TP53I3, BAIAP2, MFGE8, SOD1, SVIL, LUC7L2, RDH11, SMAP2, AP3M1, MRPL4, SERPINB3, GRM3, COL17A1, CIAO1, ITGA3, NCOA5, ENO2, RCN1, COXFA4, FXYD3, NAXD, WASHC3, AHSG, SLFN5, GM2A, QSOX1, PPP4C, IL1RAP, TRIP6, TNS3, THOC2, CDK17, S100A14, PACSIN2, ITGB1, EPHB4, KCTD12, PFN2, PLCB3, NTPCR, OXR1, SRSF3, DRG2, PLOD1, MAPRE2, SH3BGRL, TAX1BP3, NOP9, BSG, GRPEL1, TBK1, LAMB1, HSPA12B, HSPA2, CD82, C4BPB, MAP7D1, VIM, ICAM1, GCLM, THYN1, SLC25A12, MOB4, PSAP, IGFBP3, ARSB, CLSTN1, GOLGA7, TST, SAFB2, CUL4B, PYGM, IGF2BP2, ACSS2, TUBB2B, AKR1A1, RPE, TXLNA, TIMP1, C6, CENPE, COLGALT2, TMX2, FKBP4, ADGRG1, BIN1, PFAS, SLC3A2, LSM4, WDR82, ATOX1, VPS36, ADD1, COQ9, RBM3, CIRBP, CDC42EP1, SHTN1, RBMX, INTS7, INHBA, PYCR3, RFTN1, RAB11FIP5, MYO9B, PLG, HDHD3, ATAD1, ZNF638, LAMC2, GLS, TACC1, FUCA1, BLVRA, TBC1D22A, VWA1, HP1BP3, RDH13, RBPMS, ARHGEF7, ARPIN, PYGB, ITGAL, GTF2F1, CALB2, ARRB2, IGFALS, EVI2B, LAMTOR3, SRSF5, GCSH, NUDT2, RBP1, SLC1A5, ALDH1L2, BDH2, SIAE, SYNGR2, APOF, ZEB2, SF3B5, RAP1A, ABHD14B, CILP, ARHGEF2, NES, BLOC1S1, NIBAN2, CD59, TRAPPC2L, MMP7, ZFR, HYKK, HLA-G, GHDC, RABGGTA, PLOD2, LSR, ATP2B4, RALYL, ITGB4, NFS1, UBE3C, EPS8, FBLIM1, UCHL1, DDB1, UBL5, AGK, DPYD, ARHGAP18, PAM, SRSF4, EPN1, GAPDH, NEMF, SLC35F6, ATP1A1, VPS13C, CSNK2A2, SSRP1, DHRS7B, POLR2L, HPCAL1, STRN4, SLIT1, HYPK, SHFL, C17orf75, FMOD, CTSZ, COL5A3, DNAJC8, RPL24, CNOT2, VCPIP1, GNS, TPBG, PPIL4, CIB1, TNPO3, DIP2B, MT-ATP6, MYO16, ITGA2, SAP30BP, ARAP1, SUPT16H, KIF21B, EPCAM, SLC75A1, SUCLA2, TPMT, IRGQ, NPC2, LGMN, DMBT1, SLC35B2, CD99, NLRX1, APLP2, RPRD2
Column: crc-25-0229_supplementary_data_1_suppsd1.xlsx-KRASG12Ala-delabel

Genes (43): MAT1A, KRT16, RTL1, CES2, SSNA1, PAIP2B, RPAP3, KHK, ANXA13, ANXA8L1, AGMAT, SDHAF2, APOC4, TBC1D13, SPRR3, GDPD3, HSD11B1, CEACAM8, DSC3, GYS2, ADH1B, CDKN2A, VNN1, SEC14L2, SERPINB10, SLC43A1, DHCR24, PKLR, CADPS, FMO5, ACTG2, DEFA6, CHGA, SMC5, TRIP13, MOCS2, ABHD5, PALM3, CDA, OTC, KRT5, DCAF11, SOD3
Column: crc-25-0229_supplementary_data_1_suppsd1.xlsx-KRASG12Arg-delabel

Genes (27): CLPS, PSCA, CNIH4, CKM, SFXN2, S100A1, RPAP3, APOC4, ANXA8L1, PKLR, MB, CTRB2, CAPNS2, ACTG2, KLHDC7B, ERP27, GHRL, UGT1A10, F5, C8orf33, SMPX, TNN, DMKN, ABHD5, CLIC5, HSPB7, CEACAM7
Column: crc-25-0229_supplementary_data_1_suppsd1.xlsx-KRASG12Asp-delabel

Genes (286): CD59, LAGE3, SYMPK, CELA2A, SARDH, PTRH2, CYP20A1, ARHGAP25, TM9SF4, AGR2, GAMT, PLEKHA5, KRT2, PPP6C, CNTN1, NOD1, EGFR, MMAB, NECTIN2, SIGIRR, MMRN2, KRT1, RTN3, SNRPE, ELMO3, HSPA5, CD63, SGSH, PSMG1, NEK7, MRPS26, DAPK1, EPCAM, HID1, DLGAP4, LPCAT4, HBG2, EIF3C, PPIP5K2, BCAT1, SP100, IL18, KRT16, GPX1, MRPL48, GSK3B, MCEE, ACOT11, TBCD, FLAD1, STAMBP, MRPL54, ALDH1L2, ALDH5A1, LDLR, PPP4C, KRT85, FRZB, VAMP8, RENBP, PSPH, ZFP1, COMMD9, PGM2L1, DAD1, ATP5MJ, PRKCA, MTCH1, NELFB, BCL10, NXF1, SYNE1, SMARCB1, MTHFD1L, NDUFAF2, ELAPOR1, MYADM, SURF4, DCK, IKBKG, NAGLU, PDGFRB, TRIM16, NFYC, TUBB1, KRT7, FSIP2, XPNPEP3, KRT14, VRK1, CXorf38, SIAE, CAB39L, NCKIPSD, PCYT2, FUNDC2, P4HB, DIAPH2, COL6A6, MIOS, STRBP, PDZK1IP1, COX6A1, ALG2, CIT, MAN1A2, PRSS3, CTNNBL1, CEACAM6, FKBP1A, HDHD2, PDIA2, NFYB, COX7C, CYP27A1, DRAP1, FOCAD, PTGR3, RBM42, FDX1, FAM174B, ERGIC1, CSTF1, SLC38A10, SH3KBP1, UBE2I, CUZD1, ESYT2, POU2F1, SARS2, PPP1R8, TRIM56, F12, APOBR, ACACA, UBE3A, OMA1, CTSZ, ACBD5, NCK2, SKAP2, PCMTD1, ZNF622, TUBB4B, HERC1, SERPINI2, MGAT2, HERC4, MYL6B, MEF2B, NR3C1, TAP1, CELA3B, KRT5, PABPC4, CROCC, UBL4A, PPP1R12C, DDX47, ENG, EXOC6B, SLC39A14, COMMD7, DCD, TUBB, MCCC1, RASL10B, BORCS7, COL7A1, SCCPDH, ATG7, CHERP, HSD17B8, ASRGL1, TXNL4A, HMG20A, GALNT3, SH3BGRL3, MYH14, OGDHL, NUDT19, BAZ1A, ITLN1, MCM5, TPST2, FPGT, S100A7, ESRP1, MRPS18A, MAPK15, ARPP19, CRYBG1, PSAT1, EXOC2, VSNL1, PNN, SCIN, KCNAB2, LPA, SMAP1, SRP19, EHD3, LRRC59, PIN4, RFTN1, MRPS27, CSTA, TLE7, CPOX, SUOX, EML6, EPS8L1, INA, POLDIP2, CSNK2A2, LGALS9, PTX3, CPB1, SSR3, HBG1, NBEAL2, EPDR1, SMARCD2, PNLIP, SPINT1, LARP4, PEX11B, ARHGAP44, PRSS2, BAIAP2L1, SBF1, PZP, LYVE1, KRT73, MAN2A1, ITPR3, NUDT15, CPA1, NHP2, TMOD2, PATL1, SRPRB, CARM1, PDCD6, TRIM23, PABPC3, CRAT, SLTM, PBLD, PPP1R2, HMGA1, PKP1, C8B, NCALD, KRT6A, NUDCD3, CRACR2B, HEATR1, S100A2, NUCB2, PRSS1, PKN1, PYCR1, IMPA2, GUCY1A1, TMEM214, ATP12A, LGALS3, HDLBP, RNASEH2A, PCBD2, SELENOM, C4orf54, MRPL49, CAPG, NEFM, SDF2L1, ITGA11, RPS26, ZC3H11A, NUDT9, MTCL2, CR1, PPP5C, CRIP1, KRT15
Column: crc-25-0229_supplementary_data_1_suppsd1.xlsx-KRASG12Cys-delabel

Genes (113): QSOX2, PPFIA1, HSF1, TNKS, FABP3, SLFN5, CUX1, SPRYD7, REG1A, FABP1, GPS1, RANBP9, ZSWIM4, DSTN, REG1B, RPL38, CRBN, PRMT1, RAP1A, FGL2, MINDY1, DHX8, GNB2, DTD1, KDSR, MEST, ACY1, FAM184A, IVL, ABCC1, MUC2, TNPO3, MAPRE3, TPPP, MEMO1, FCGBP, FBLL1, RPL24, TUBB4A, GNB4, SLC39A10, MFN2, RPS29, ADA2, PRRX1, KLK10, FAM50A, GET4, ANK2, NBAS, MIF, SIPA1, TRIM16, C19orf25, SDCBP2, CNOT9, RHOC, PSAP, HES4, ENO3, RIN1, EIF3M, CLIC5, TUBA1C, LAMA1, LRRC15, CDK17, SGCE, TNFRSF10B, C4BPA, CYC1, SACM1L, OSBPL2, RPS5, RPL32, TRPV2, TRAPPC9, SEPTIN14, RFC1, ITGAL, RBM42, ISCU, SRSF2, CFL1, RHOA, MRM3, RAB34, DOCK8, CLCA1, ARB2A, PTGR1, TBC1D10A, ABCB7, F10, WDR5, ESRRB, MKI67, EXOSC8, FPR1, NUP85, GSDMD, ARHGAP44, RPL14, KPNA4, EML1, ADGRL2, MUC13, GNB1, EIF2AK4, RECQL, ANPEP, SEC61A1, LAMC3
Column: crc-25-0229_supplementary_data_1_suppsd1.xlsx-KRASG12Leu-delabel

Genes (27): ZC3H14, IDO1, UQCRH, COL8A1, NEFM, RASAL3, SPPL2A, FAM135A, PRR14L, CAPN9, PSCA, FPR1, CDA, LRATD2, YTHDC1, CXCL14, UGT1A10, RTL1, CDC16, COL10A1, ANXA13, B3GNT7, VSIG1, CXCL5, SMPX, KLHDC7B, DMKN
Column: crc-25-0229_supplementary_data_1_suppsd1.xlsx-KRASG12Val-delabel

Genes (58): PTRH1, RRP8, PLCB2, CRTC1, ARSL, SAMD9L, CHL1, ACP6, AFG2A, ASB9, ANKRD27, RUNX1, UROS, ATF7IP, CASP10, THOC7, CD248, LDHAL6B, SIK2, LAMA1, C19orf12, HLA-DRB3, ITGB3, RRM2B, PWP1, LGALS7, ARB2A, MEPCE, FABP2, LSAMP, DMRT2, SMPDL3B, KLK1, HBE1, REG1A, CXCL12, WNK2, COQ7, BPIFA1, EPHB4, IFT20, DSG1, GPATCH1, SPAST, UNC5B, CRLF3, BEND3, SPTB, NCOR2, A2ML1, KRT35, GPA33, ASPA, AMACR, GIT2, B4GAT1, CHURC1, HLA-DQA1
Column: crc-25-0229_supplementary_data_1_suppsd1.xlsx-COSMIC_sig2-delabel

Genes (143): THBS4, BCL10, RAB3C, DHX38, SLC2A1, LOXL3, HTRA3, EPHB1, MPO, SOD2, SLC4A4, RAB2B, THBS1, FCGR3A, SLC4A2, NCAPD2, LIPE, NCF4, TNC, RNASE3, CMA1, NEGR1, CHPF2, GYS2, CASP14, FBLN5, LCN2, COL12A1, AKAP9, RNASE2, S100A8, SDHAF2, THNSL1, TTC3, MMP8, PLIN2, ADIRF, UGT1A10, CPNE2, LTF, PTX3, ELANE, NUBPL, ARID1B, NEFM, NCF2, MAOB, MAP3K20, KRT5, AGMAT, CPA3, DCLK1, FN1, THBS2, SERPINE1, NAMPT, MNDA, ZDHHC3, AZU1, OGN, C4orf54, LOXL2, CEACAM8, PLOD2, CA5B, MMP9, SIM1, S100A12, PXDN, KRT15, SRPK1, CHRD, CHI3L1, ZC3H14, OLFML1, CTSG, CKB, KRT17, KRT6B, VNN2, CLC, HTRA1, EPHB4, SLC16A7, MATN1, PIGR, HK3, PNPLA8, ARB2A, MBLAC2, SMUG1, STOML3, ELN, GPD1, FABP1, CDK3, BPI, PADI4, GCA, ABI3BP, SFRP4, GMFG, TRIAP1, MXRA5, CTBS, INHBA, CDA, FRZB, KRT16, CSTA, CRP, CAMP, AKR1B15, STOM, S100A9, IL1RAP, BCAT1, ALDH1A1, HSPB6, PRTN3, ITGAM, MFAP1, ITGB2, CENPV, PKP1, IRF2BP1, S100A2, GUCY1A1, PLXNB1, SLC29A1, COL14A1, ICAM3, VTN, SCG3, TMEM119, VSIG4, SPRR3, RAC2, BYSL, KRT6A, CASP4, ITGA7, KRT13
Column: crc-25-0229_supplementary_data_1_suppsd1.xlsx-COSMIC_sig3-delabel

Genes (39): MORC3, ALPL, KRT13, XIRP2, SIM1, PRSS2, LOXL3, TOGARAM1, PNLIP, FOLR3, PADI1, CPA1, SULT1B1, ZC3H14, RETN, MRPL21, ZG16, KRT35, FGD4, PDZK1IP1, CDH15, RNASEH2A, SERPINB10, PIGR, CLDN3, MAT1A, ENTPD5, PRRX1, NKIRAS2, POU2F1, CXCL5, CTRC, ERP27, MMP8, SLC17A5, LOXL2, CELA2A, PLA2G4D, PRSS1
Column: crc-25-0229_supplementary_data_1_suppsd1.xlsx-COSMIC_sig5-delabel

Genes (44): UNC5B, SPAST, NUDT12, MRPL21, GRB10, RIPK2, PPP1R3D, PNPLA8, SLC4A2, DCAF11, GALNT6, GPATCH1, F5, APOF, PALM3, LRRC17, RTL1, CXCL12, R3HCC1, CPA5, S100A7, MZT1, CHCHD4, ZZEF1, ZC3H14, AKR1C2, UNC13B, RPP30, WNK2, NEO1, TOGARAM1, LECT2, DSG1, MUC5B, TTC3, UGT2B4, SSNA1, MPDU1, IFT20, SPRR3, EYA2, EDC3, MYO5B, RBP7
Column: crc-25-0229_supplementary_data_1_suppsd1.xlsx-COSMIC_sig8-delabel

Genes (76): IGFBP3, CNIH4, LCN2, IDO1, FBN1, PLCG1, IGFBP4, DUOX2, CA5B, MRPS15, DCAF11, PLEKHA5, APOC4, CXorf38, SLC4A1, SMUG1, KRT4, FNIP2, AIM2, PRR14L, MARCO, TRAPPC9, DEGS1, SMC1B, ITIH3, CHKB, NISCH, TRIP13, TMEM115, AARSD1, RAB2B, MMGT1, PRX, RNF40, S100A14, BYSL, LGALS8, JCHAIN, DEPTOR, PLEKHG1, KDM4B, NCAPD2, RAB25, IMPDH1, CFAP36, ABCA12, APOF, SEPTIN1, TBCEL, SLC38A10, ZDHHC3, EXOSC7, TMEM41B, SERPINC1, SIM1, PCID2, WDR26, PTRH1, DCAF1, PRTN3, GFPT2, SNX33, EIF1AY, CALML5, MFAP1, TERF2IP, ENPP1, DOCK11, EIF4EBP2, SERPINB6, ZC3H14, FBXO7, DCP1A, THBS4, TMEM123, COMP
Column: crc-25-0229_supplementary_data_1_suppsd1.xlsx-COSMIC_sig9-delabel

Genes (46): PNLIP, MDK, DDHD1, LRRC17, THADA, CDK12, MYO16, HOGA1, WAS, ANK2, SSNA1, KRT8, WDR36, ZFAND1, TNN, PHIP, HSPB7, SMPX, TIMM23, SMTN, MYO5B, PWP1, UNC5B, SLC9B2, TMA16, DERL1, LPGAT1, GPLD1, RPAP3, OTUD6B, NCAPD2, CD209, A2ML1, ECHDC2, TMEM115, CNOT7, KMT2A, HDAC7, DMRT2, LOXL3, RICTOR, DCAF11, THAP1, SLC29A1, B3GNT7, XIRP2
Column: crc-25-0229_supplementary_data_1_suppsd1.xlsx-COSMIC_sig16-delabel

Genes (95): DDHD1, TMEM184C, TIMMDC1, GDF15, ZCCHC8, DCAF1, DOK2, KRT72, TRIM3, SNX33, KIF3A, PSTPIP1, LRRC32, CDK2AP1, CELA2B, TRABD, CA5B, APOF, GCHFR, TCN2, ZC3H14, AIM2, CPB2, P2RX4, PSCA, ARL6IP4, CALB1, CNIH4, SSC5D, GPRC5A, ARSD, DCAF11, DCAKD, DSG3, CDKN2C, UGT2B4, MPZ, B4GALT1, GPATCH1, EIF1AY, KDM4B, SMUG1, CYP1B1, CPA5, OTC, GALNT5, GSTM1, HLA-DRB3, C19orf12, CCDC169, LYPD2, ANKRD27, SELENOP, PHAF1, TUBB8, BCAT1, SPINK1, TSR2, PRSS2, HBB, HBA1, CALML5, CA2, A2ML1, CFAP36, TMEM115, HSPA4L, DUOX2, APOC2, RRP8, CLDN18, BIRC6, KRT85, CA1, HBD, GPT2, EIF4EBP2, CNTRL, NCOR2, SNCA, SASH1, RBP4, ITGAL, SLC4A1, PGLYRP1, CAP2, TOMM7, SLC20A2, PADI1, SAMD9L, CDHR2, CRTC1, HBE1, ALDH1A2, ARFIP2
Column: crc-25-0229_supplementary_data_1_suppsd1.xlsx-COSMIC_sig17-delabel

Genes (7): GJA1, VSIG4, SI, ACADL, MB, MAN1C1, VCAN
Column: crc-25-0229_supplementary_data_2_suppsd2.xlsx-KRAS_Mut_WT_nodup_upregulated_P-geneID

Genes (10): CAPN9, FPR1, CXCL5, YTHDC1, PSCA, SPPL2A, B3GNT7, UGT1A10, IDO1, CDA
Column: crc-25-0229_supplementary_data_2_suppsd2.xlsx-p_Gly12Val_vs_KRAS_12others_UP-geneID

Genes (5): AK5, CTSE, TDRKH, FABP1, GNPAT
Column: crc-25-0229_supplementary_data_2_suppsd2.xlsx-Loc_head_vs_body_tail_other_upr-geneID

Paper: PMC12548992
